Paper: PMC11759947
Gene lists read by software from the paper's tables and supplementary files (Rummagene). Names were converted to human gene symbols, whatever the organism studied; row order is not kept.

Column: 41467_2025_56193_MOESM3_ESM.xlsx-Supplementary_Data_1-Unnamed_0
Genes (1727): YY1 STAT1 RUNX3 ELOVL5 GRAP2 FCRL6 CHCHD2 CHD9 GIMAP1 MYDGF PEBP1 IL2RB CD6 PPP1CA HCLS1 UBC IFNG HP1BP3 CCND2 RILPL2 MOB3A TRMT112 CRIP1 TFDP2 MDM4 KLRF1 ARF6 HNRNPK DYNLL2 CYRIB RPS12 ELF1 S100A4 N4BP1 RPS5 EHD1 KLRC1 RPS10 CD96 GATAD2A PRSS23 TMED2 RNF125 SERF2 GZMA P4HB ADGRE5 PSMD8 NCK1 DOCK11 ATF4 MARK3 UBE2G2 SVIP USP36 SELENOT EHMT1 MAP2K7 CORO7 ZBTB16 JMY NOP53 SCP2 RPL9 NCOR1 CD99 UAP1 CREBZF AREG LUC7L3 SMC5 TIGIT CFLAR DDX17 DPP4 PARP8 FAR1 PRRC2C TUBA1B PDE4B LIME1 SSH2 ARID1B RPL35 UBE2B SERINC5 ARPC5L DGKD CYLD RAC2 S1PR1 RBM38 ZFC3H1 HMGB2 STOM SIK3 NAP1L4 RPS18 PTPN4 PNN FAM53B STAM CTSW ARRDC3 CD4 SLK IL16 COX5B OGA MYL12A MAPRE1 ATP6V0B YPEL2 TRAM1 HNRNPM GPRIN3 VASP LDHA PPP1R18 RCAN3 R3HDM4 ACTN1 PRKACB FOSL2 MT-CO1 TIMP1 IL32 SH2D1A PLP2 ADAR RPS9 GRK2 UBA52 CAP1 PHF20 C9orf78 SP100 EIF3A RNF166 MYL6 TRAPPC10 STK38 EFCAB14 EPS15 RPL18A ICE1 MXRA7 FRYL STK17B OXNAD1 NRIP1 CD55 ROCK1 MEF2D CHURC1 YME1L1 MAL SLC4A7 SF3B2 CDC42 RBM39 ATP1B3 ST13 SKAP1 SREK1 PPP1R14B PTPN18 ARIH2 GNAI2 SFT2D2 DHRS7 PTPRC TCF7 ATG12 SF3B6 RETREG1 RABGAP1L SNU13 DUSP10 ZNHIT1 RSF1 RPL29 TRIP12 RNPS1 SH3KBP1 H2AC19 DEK ATF7IP TGFB1 PPP1R10 NEMF HLA-E SIGIRR ATXN2L MT-ND4L CLIP1 RSL1D1 KMT2C CEP78 POMP GPATCH8 ATP5MK RPL26 MDFIC A1BG TRAPPC1 DNAJB6 TES HNRNPAB NDUFB7 PPDPF ATP2B1 SERPINB6 LRRFIP1 LSP1 CMTM6 RPS4Y1 EVI2B MYO1F C1orf21 MRPL10 TMED9 SLC25A6 EIF2AK1 INPP5D ZEB2 IGF2R INPP4B PSMB6 SNRK APLP2 PER1 SMG1 MSN TMPO BTG1 EIF3E AKAP17A SAMD3 GNLY IDI1 GNG5 FBXW5 ITM2A HLA-A PRRC2B ARAP2 ZC3H12A SETX RHOA HSPA5 MIA2 VCP PICALM HNRNPH1 CREBBP ANP32A TOMM7 STIM2 CD74 NOP10 CBLB SRSF11 NFE2L2 ALG13 STK10 GIMAP2 RNF19A OSER1 OAZ1 PLEK ZC3H18 USP10 SLU7 APBA2 PNISR MIER1 RPL17 GLG1 WIPF1 RPL27 CCR6 METRNL CHORDC1 ABCF1 MAP3K2 ARL5A GGA2 IVNS1ABP BORCS5 CHIC2 NSA2 EIF3L UFC1 TBCB PIP4K2A FCGR3A SEC61G RHOG IRF1 TSC22D3 C12orf57 GNB1 PAK2 MT-ATP8 NDUFB2 CTPS1 RPS29 UXT CCPG1 TUBA4A ARID1A MAP1LC3B FTH1 CCNT1 HNRNPU ZBED5 TMOD3 GNB2 ITGA4 SSBP4 SLCO3A1 NR4A2 PSMA4 TULP4 RPS26 SRP14 IL6ST RABAC1 DNAJB9 EIF1 FBXW7 RIN3 DNAJC8 H3-3A NCOR2 H2AC20 CASK CD38 CDC5L ITGB7 BBLN RIPOR2 SAMHD1 SLC25A45 TRAF3IP3 DNTTIP2 PSAP SCLT1 MBP IER5L TTC3 SYNRG FCER1G EIF4E3 RAP1B SUN2 CTBP1 RPS11 XBP1 PASK STK26 NUFIP2 ABHD2 DNAJB14 NACA CD48 BNIP2 RPL7A KPNA4 SIRT2 RPL10 MCTP2 RPS27 H2AX RBMS1 NIN AAK1 PPP1R15B PSMB10 CASP8 TAGAP SKI PPP1R12A CRCP PAFAH1B1 CST7 ETV3 ARID5B RAB11FIP1 RFLNB GPR65 RPSA ZNF800 SRSF3 DRAP1 ZNF655 SRSF9 ATF7IP2 SESN3 UBXN7 TAMALIN RPS4X ZC3H7A HSPH1 RPL32 TMED10 EIF4A1 RAB8A RNF213 A2M SEC11C RIOK3 GSTP1 RPL3 G3BP2 FCMR CD83 USP48 RCSD1 PLAAT4 DOCK2 PTPN2 PTMA MLXIP MT-ATP6 ACTB NCR3 RPL15 RNASET2 RHOC GPR155 ARPP19 CARS1 CRYBG1 ARGLU1 CLINT1 RPL36A ARF4 ARHGEF1 NAA16 B2M SOD1 ITPRIP TSPAN14 CUL3 HNRNPL SF3B5 SLC20A1 CCNK TOB2 BPTF CALM2 BRAF CD44 RPS6 TET2 CHD4 SYTL3 BTG2 NFKBIB PRPF40A OSTF1 THEM4 IFITM1 TGFBR2 SNW1 BTG3 POLR2A ANKH LDHB FERMT3 PDE3B NSD3 SUCO TLE4 ADD1 AFF4 MAP3K1 IL18RAP TMF1 CSRNP1 BCAS2 RPS7 IL7R ZRANB2 SLAMF7 SH3GLB1 CLK1 SAT1 PDCD4 RBL2 ODC1 S100A11 ANKRD11 H4C3 TAGLN2 SSR3 ZFAND6 RPL23 TPST2 DDOST YBX3 FNBP1 SORL1 CIB1 SLA2 CCR7 SCAND1 FAM133B MOAP1 TAX1BP1 SETD2 HERPUD2 AOAH FKBP11 CD247 DAZAP2 EIF3H GTF2B TGOLN2 SNRPB C1orf162 ACTN4 TUG1 IER5 TM9SF3 UPF3A AKNA PHC3 ERN1 AMD1 XAF1 SAMSN1 PRKCB JUN SLFN13 RAB37 SLTM RNF168 TSPYL2 BST2 RTF1 TRIM44 MYL12B TPR ITGAL USP15 CLIC1 CEP85L RESF1 SYNE1 KLF10 ATRX TUBA1A SON ZFP36 CNTRL PHACTR2 PPP1CB LYAR DYNLT1 ZBTB7A AP3B1 NME2 UPP1 PIM1 OCIAD2 TNFAIP8 CBX3 RPL11 EP300 RPS14 MCL1 ATOSA NCKAP1L ITGB1 RAD21 SGTB RPLP2 SLC38A1 ZFP36L2 PRF1 IKZF2 INO80D USP33 MAP4 SH3YL1 SRRM1 JARID2 ITGB2 DOK2 KDM5B ANP32E DDX3X DHX36 PDIA6 ACIN1 MAZ SAP30BP ARHGAP25 ACTR2 LEPROTL1 TNRC6C ATP5MF DGKA APMAP CREM TAOK3 COX7A2 WBP11 WAC AKIRIN1 OGT FMNL1 EPB41 CDK2AP2 ENC1 RGS2 DDX3Y HNRNPR CEMIP2 YIPF5 RPL36 ARPC5 ADGRG1 GIMAP7 APEX1 DNM2 MYOM2 GNA13 ENO1 CCDC88C PPP2CA MAP2K2 EEF1G SLA PILRB RNF44 EVI2A IKZF1 SYTL1 LAP3 MPC2 CD5 MAP2K3 BIRC3 PATL2 EIF4EBP2 TRADD COX4I1 ARL6IP5 LTB PFN1 EMP3 FHIT DNAJA1 NDFIP1 ANXA6 YTHDF3 RPL22 MT-ND3 RPS16 JAZF1 SEC31A RPS19 PAG1 TPT1 QKI IFITM2 UBR2 MEX3C SKIL GMFG UTRN FOXN3 SLC7A5 TXK SIPA1 MTFP1 MT-ND6 TC2N ESYT2 KDM2A IQGAP1 TLN1 PRPF38B MED15 SRP19 CFL1 AGTPBP1 ITCH RC3H1 SZRD1 UBTF ARPC2 PRMT2 PIK3IP1 VPS26A HLA-B H3-3B ACAP2 KMT2A AKAP9 GADD45A NARF ESCO1 SDCBP SATB1 MYBL1 SRSF5 EEF2 ABLIM1 CYTIP KAT6B MYLIP MTPN DUSP4 RAPGEF1 ACTG1 ZNF721 GAK SLC2A3 SMARCA2 EMB PARK7 RAD23B BLTP1 AKAP13 BCLAF1 SEC14L1 HCST SERP1 VMP1 CTSC FKBP5 ADCY7 INPP4A GBP2 RPS20 CDC42SE1 NHERF1 ERBIN SELENOK UQCRB LPP NPM1 MSL2 RBBP4 IL2RG LIMD2 CCDC66 MYO9B HLA-DPB1 RPL36AL TIPARP MOB1A CCDC69 DDX46 ARL6IP1 RALBP1 GPCPD1 FYB1 ATP6V1F HLA-C RASAL3 TNFRSF1B FXYD5 MAT2A JAK1 PSMB8 PCED1B RPS15A IL10RA PRKCA ICOS OTULIN HSH2D ACTR3 MAF CD53 CTNNB1 CD3E MT-ND5 SSBP3 EIF3G TTC14 ZNF91 LPGAT1 WDR45B NOP56 WDR74 IFI16 WDR26 GNAQ LYST RPS13 NUCLEOLIN ENSA KLRG1 HERC1 MXI1 PDIA3 SLC4A10 PNPLA8 CERK EML4 DUSP16 GALNT10 DDX27 DDX5 ITGAX CD52 HLA-DPA1 LGALS1 TRAT1 RNASEH2B GOLGA8A CDC14A LBR VAMP8 CREBRF APOBEC3G GTF3C1 IQSEC1 PSME2 BSG NELL2 GYPC PRDM1 NUCB2 PPP1R15A CBX4 KDM5A KLF6 IER2 PDZD8 CCM2 TMEM243 UBE2S SH3BGRL PAXX PTPN12 LBH EEF1D PTPRJ SET ZNF331 SMAD7 MAGOH SAP18 RAB7A HMGN3 SLC38A2 NIPBL GPS2 ABHD17A SAMD9 SUPT16H YPEL5 NR3C1 BACH1 LASP1 LY6E EEF1A1 SRGN RPS17 RASSF5 ADSS2 ARF1 RPL18 ZBTB10 MRPL54 PSMB3 GNL1 SCML4 UBL3 CD47 GNPTAB HSP90AA1 CD84 CLEC2D TACC1 TMSB10 ARL4C GATA3 H1-2 SERPINB9 GZMH PLEKHA2 PRDX5 CLTC SRPK2 GLIPR2 TOB1 RNF149 POLR2G TBX21 PRKCH SH2D1B GABARAPL1 RAB27A HSPA8 AHNAK RPL12 SH3BGRL3 CD8B NFATC2 NFAT5 NDUFA12 ANKRD12 NCOA1 DSTN USP16 ATXN1 RRBP1 MATK IST1 COPA CNOT6L RASGEF1B SELL ACAP1 MORC3 SOCS1 GBP5 ABI1 PDE7A PSMA6 ATM UBN1 IGBP1 RAP1GAP2 S1PR4 CD69 SRRM2 NFKBIA HUWE1 NR1D2 TESPA1 HIVEP2 NEDD9 BHLHE40 RASSF1 RHOH DNAJC3 ANKRD44 KIDINS220 ANK3 CORO1B EIF4A3 FBXO7 PFDN5 VCL RGCC THEMIS ISCA1 ZMYND8 YAF2 HAVCR2 RBM3 ZNF506 SBDS CDKN1A CCSER2 CYBA SPATA13 FOS FGFBP2 CSK XRCC5 AHR ERVK3-1 PIK3CD NCK2 KIF5B RPL28 PSMC6 PHACTR4 RPL14 SMARCC2 SNRPG B4GALT1 SP110 ITPKB COX8A SPEN SEPTIN2 ANXA2 ATP6AP2 ATP2B4 HIPK2 EZR MIS18BP1 VDAC2 PPA1 SPTAN1 XCL2 ARID4B ZMAT2 STK4 GK5 TMEM181 HMGB1 GZMM ISG15 SH2D2A LIMS1 CD226 PIK3R1 PTBP3 ETS1 UHMK1 PTPN7 APBB1IP RAB8B HLA-F SERTAD1 MT-ND4 IGFBP7 ITSN2 TFRC RBM22 HOPX TPI1 ARID5A ITM2B ZFAND5 RPS6KA3 PJA2 SURF4 NCBP3 REEP5 DBF4 BOD1L1 CHMP1B TOP1 CSNK1G2 EWSR1 MAFF JOSD1 AP2M1 RPLP1 BUD31 STAT4 HIPK1 CALR SNRPD2 NAA38 HELZ PNRC1 RBM25 GZMK F2R ITGA6 CCDC12 TOP2B YIPF4 GALNT11 ABHD5 HSP90B1 TXNIP BRD1 ERP29 B3GNT2 TENT4B SRSF7 COMMD6 ELK4 RECQL CCL4 PABPN1 NFATC3 JUNB KCNAB2 RPS15 TMEM107 ATP6V0C DCTN3 IDS DDHD1 RPS27L RBM33 ISG20L2 LCP1 ZAP70 NOSIP CCNL1 ATP11B PMAIP1 H1-3 SEMA4D ZNF644 COX6A1 CAPNS1 NUB1 HMGN2 TMSB4X KMT2E C16orf54 GSPT1 PSIP1 RBM5 AIF1 PPP2R2A CITED2 PPM1B RPL4 MT2A RPL23A PTP4A2 CNN2 SMCHD1 EEIG1 CKLF CORO1A ATP8A1 TOMM5 DNAJC1 RNPEPL1 DUSP2 FNDC3B SPAG9 SLFN5 CRLF3 BTN3A2 RPL6 ARHGAP15 EVL DDX6 PDK1 CEBPB KLRK1 ORAI1 JMJD6 SEPTIN7 NRDC NIBAN1 MSL3 ALKBH7 CD3G FNIP1 EIF1AX SUGP2 SERINC1 DDIT4 ELOB ARHGAP26 PBXIP1 MECP2 CD7 UBE2L3 STARD7 PTPRE PTPN22 LPCAT1 RALY MTSS1 COQ10B GADD45B CARD16 UBE2M ID1 HNRNPA3 IKZF3 RB1CC1 RPL21 BCL2 RPS27A FAM53C FOXO1 LITAF THRAP3 ZBTB38 CMIP CCL5 ERLEC1 MPHOSPH8 UCP2 ACBD5 NUMA1 CLIC3 NXT1 RGS1 DIDO1 RAB5IF ITK RPL37 CD81 VPS13C UBE2V1 ZDHHC20 VIM SERPINB1 TCEA1 WDR83OS CD27 NRBP1 PPP4R3A S100A10 VDAC1 MT-ND1 SEC11A YWHAQ COTL1 SQSTM1 MTERF4 PLK3 CLEC2B PSMB9 IFI27L2 MVD ARL4A ST8SIA4 SFXN1 DNAJB11 CEP350 SLFN12L STK17A GSTK1 SERBP1 ARPC3 ARHGAP9 ELF2 ZFP91 SOCS3 ANXA1 EMD CHST12 PLCL2 PARP15 PPIB CDC40 RPL10A BMAL1 TGFBR3 ANXA5 EIF3F RPL34 TMBIM6 SGK1 FAM177A1 UBE2F MZT2B CLDND1 NECAP1 MZT2A ZNF638 CBL PARP14 MLLT3 NFKBIZ CCDC107 CMC1 CSNK2A1 ZC3H12D BICDL1 DNAJB1 AUTS2 COPE BRWD1 CAPN2 SYF2 TCF25 AQP3 NR4A3 MAPK1 RAP2B UBB PHIP MXD4 CSKMT ARPC1B IRS2 SOS2 RPL30 RAB1B GOLGA4 RANBP2 WDFY2 HNRNPD BLOC1S6 KBTBD2 BRK1 POLR2J3 POLR3GL HEBP2 SPPL2A ZNF791 YWHAB POLR2K ELL2 DIAPH1 ADAM10 PRDX2 MACF1 EFHD2 BAX MT-ND2 BRD2 TBCC ZNF276 PPP6R1 TPM3 AP3M2 POLR2B MT-CO2 GGNBP2 TAPBP RPS28 TMEM123 ZNF292 TNFRSF25 RAB2A CD28 TRIM33 TERF1 CBX5 TERF2IP NASP RHOF WDR1 RPS8 BCL11B TPM4 HERPUD1 SPTBN1 HNRNPC RPL13A BTF3 RPS25 PSMA7 RAB29 TUBB4B DBI COMMD7 RSRC2 PCM1 PTPRA CANX ZBTB44 TNFAIP3 ARFGAP3 NAMPT PDE4D TSHZ2 HLA-DRB1 PSME1 ITGAM WNK1 YES1 MTF2 UBE2I CMC2 CCDC186 DIP2A GTF2I EPC1 MCUB MIDEAS CWC25 TTN RTKN2 ANP32B MLLT6 RPL27A MAPK1IP1L NDUFV2 TTC39C NDUFS6 CALM1 CD160 HAUS3 KDM6B RPL7 ZNF451 GNAI3 TMEM41B SYAP1 LCOR SF1 YPEL3 CDK17 GIMAP4 NKTR LARP7 GSAP RPL41 TSEN54 SPOCK2 PCMTD1 IRF2BP2 TLE1 MAPRE2 CNST H1-4 RORA PAPOLA LCK SRSF2 FAU PABPC1 CYCS HNRNPUL1 SRSF4 CD164 ZNF101 LAMP1 RNF7 DGKZ PPIA SELENOH JUND KAT6A TRIM22 SUB1 BRD7 PPM1G NONO RPL37A TRABD2A PPP2R5A PREX1 SARAF CTSS PPP2R5C COX7C RPS3 FBXO32 HNRNPA2B1 SEPTIN6 P2RY8 MAPKAPK2 CD2 COX7B CELF2 CDC42EP3 CEBPD BIN2 RASGRP1 GIMAP5 RPL8 IFRD1 TLK1 BIRC6 PSME4 CENPC OPTN RAC1 PRKX RPL38 SP3 FAM107B PLAC8 TMEM59 DERL1 PKM RALGDS CTLA4 CD63 FLT3LG NDUFC2 TMEM50A PGGHG ZNF33A ANAPC11 GLS ARHGAP30 PAXBP1 RPS24 CAPZA1 ATXN7L3B APOL6 THUMPD1 INTS6 GOLGB1 BDP1 RPL19 CNOT2 POLR1F BACC1 MYH9 APOBEC3C SH3BP5 EIF4G2 RAB6A CD3D TRIM56 TXN MAP3K8 USP34 SDF2L1 ID2 EIF4G3 BACH2 PTGER4 ZC3HAV1 NUCKS1 RALGAPA1 MT-CYB ZNF207 H2AZ1 USP47 RPS21 ERO1B TBC1D4 FUS DR1 VAV3 MARCKSL1 RPS19BP1 VPS4B TMX4 IFNGR1 ZBTB1 PHLDA1 MT-CO3 C12orf75 RASA2 P2RY10 KLF13 PAIP2 DYNC1H1 HSP90AB1 KANSL1 PPM1K RPL39 BAZ2A RPS3A RPS2 ST3GAL5 EIF2S2 BTN3A1 PHF14 LYN CD300A CASP4 EIF3B TSC22D2 AGO2 KLRB1 LNPEP RPLP0 GAPDH KIF2A GPR183 INSIG1 ARIH1 SUPT5H USP8 RNF115 REL SYTL2 SLC3A2 PPP3CA CD8A S100A6 ADD3 DYNLL1 PYHIN1 PCSK7 IPCEF1 UBL5 RPL24 S1PR5 HINT1 ATP6V0E1 PURA CTBP2 MGAT4A VPS37B VTI1B MKNK2 PRELID1 CDV3 FOSB BIRC2 SDF4 BAG5 RO60 GCC2 MYO1G SMARCE1 PITPNC1 NABP1 STAG2 HMGCS1 TBC1D10C ACBD3 TNIK STMN3 ETF1 NCOA7 TOMM20 DDX24 ANKRD28 PRKAR1A POLR2L CCNH FYN DUSP1 SYT11 VAPA DDX21 ZFP36L1 RBM8A TENT5C SMNDC1 CHD1 DDIT3 JMJD1C PIM3 CYTH1 RPL31 SMDT1 RAB5C ELK3 ISY1 ISG20 NFKB1 LMAN2 CYP51A1 SELENOS CSNK1D MAML2 EIF4B DYRK2 ARHGDIB SFPQ SYNE2 GLIPR1 LMNA SAR1A POU2F2 STX16 IQGAP2 SLC15A4 ARPC4 CDKN1B FOXP1 CXCR4 SPCS2 GPBP1 PPP1R16B YWHAZ EEF1B2 TNF POLE3 ODF2L RSRP1 PLCG2 NEU1 SMARCA5 CTSD RAPGEF6 KLF3 SEC61B CYFIP2 CDK13 PELI1 H2AZ2 YTHDC1 GNG2 KLF2 SACM1L GUK1 NAPA LDLRAP1 ALOX5AP RPL13 TYROBP PKN1 NAA50 PRKAR2A SLC35A3 SCAF11 SPCS3 PRP4K MIDN SPON2 SOD2 RGS10 HEXIM1 RASA3 FLNA WAS NAP1L1 ARHGDIA RPS23 PXN CHD3 BCL9L IRF9 CDC37 RNASEK EIF5 CCL3 SELPLG CAST SPTY2D1 PRDM2 RPL5 BRD10 PRDX1 ANKRD13D MYADM FBXL5 EID1 CDKN2D BLOC1S1 GAB3 RACK1 CHMP4A NKG7 CAMK4 SPN OSBPL8 GZMB CIRSR KLHDC4 N4BP2L2 BZW1 TTC38 SHOC2 LEF1 KLRD1 RPL35A
